Paper: PMC12527633
Source: Rummagene, which extracts columns of genes from supplementary tables. Genes are given as human symbols even where the study used another organism, and not in the table's order.

Column: crt-2024-564_S1_Table.pdf-0-Unnamed_0
Genes (12): APC, ATM, BRAF, BRCA2, CDKN2A, EGFR, ERBB2, KRAS, NRAS, PIK3CA, PTEN, TP53

Column: crt-2024-564_S1_Table.pdf-0-Unnamed_1
Genes (11): AKT1, ARID1A, IDH1, IDH2, KDM6A, KIT, NF1, PIK3R1, TERT, TSC2, U2AF1

Column: crt-2024-564_S2_Table.pdf-0-Unnamed_0
Genes (18): ALK, BRAF, CDK4, ERBB2, FGF23, FGF6, FGFR1, FGFR2, KIT, KRAS, MDM2, MET, MYC, PDGFRA, PIK3CA, PTEN, RAF1, RICTOR
